Paper: PMC7818090
Source: Rummagene, which extracts columns of genes from supplementary tables. Genes are given as human symbols even where the study used another organism, and not in the table's order.

Column: ACN3-8-278-s001.docx-1-Gene
Caption: Besides neurologic symptoms, the patient presented with failure to thrive (Figure **S1**)  Figure S1. Growth charts of the reported patient. Table S1. Listing of the clinical details of the reported patent with a homozygous loss‐of‐function variant in CCDC186 in comparison to the previously reported patient by Monies et al. (2017). Table S2. Listing of all identified homozygous loss‐of‐function variants. Table S3. Frequency of heterozygous loss‐of‐function variants in healthy controls and assessed minimal lifetime risk of CCDC186‐associated disease  Click here for additional data file
Genes (11): CMC4 RGPD4 DDX11 CARS2 APOL3 OR6C4 HSD17B13 OR51V1 KLRC3 SLFN13 NDUFB9
